Paper: PMC3513587
Source: Rummagene, which extracts columns of genes from supplementary tables. Genes are given as human symbols even where the study used another organism, and not in the table's order.

Column: v1.xml-Table_1-Gene
Genes (9): BHLHE40, CDC14B, FYTTD1, H4C14, KLF6, NFKBIE, RGS1, TSC22D3, TXNIP

Column: v1.xml-Table_2-Gene
Genes (11): CDC14B, FYTTD1, GADD45B, H4C14, KLF6, NFKBIE, OLIG2, RGS1, THUMPD2, TSC22D3, TXNIP
